Paper: PMC9899484
Source: Rummagene, which extracts columns of genes from supplementary tables. Genes are given as human symbols even where the study used another organism, and not in the table's order.

Column: LSA-2022-01692_TableS2.xlsx-UP_regulated_transcripts-677_elements_included_exclusively_in_up_transcripts_UT-SCC12A_siDKC1
Genes (666): AADAC, ABCA13, ABCB7, ABCC3, ABCF2, ABHD17C, ACAT2, ACOT7, ACP1, ACTMAP, ACTR6, ADA, ADAM8, ADGRF4, ADHFE1, AFAP1L1, AGR2, AHCYL1, AJAP1, AK1, AKR1C1, ALDH1L2, ALDH3B1, ALDOC, ALOXE3, ANKRD42, ANO6, ANXA10, AP3S1, APBB2, APIP, ARF4, ARFIP1, ARG2, ARHGAP18, ARHGAP6, ARHGEF4, ARL4D, ARL5B, ARLN, ARPC1A, ASIC1, ASNS, ASS1, ATF4, ATMIN, ATP2C2, ATP5PO, ATP6V1G1, ATPAF1, B3GNT5, BANF1, BASP1, BBOF1, BBS10, BCAT1, BCKDK, BCL10, BCL2A1, BIRC3, BLCAP, BLVRA, BNIP3, BRK1, BTBD1, C1D, C1QTNF6, C1orf116, C1orf198, C3orf52, C4orf36, CALM3, CAMTA1, CANT1, CAPRIN2, CARM1, CASP3, CCDC25, CCDC6, CCDC92, CCL20, CCND2, CCNDBP1, CCNG2, CCNJL, CCNY, CD22, CDA, CDH4, CDK2AP1, CDK2AP2, CDYL, CERK, CETN2, CFAP251, CFAP263, CFAP300, CFAP54, CFAP57, CFAP69, CFL2, CHAC1, CHCHD4, CHRM3, CIART, CIB1, CITED4, CLCN6, CLDN16, CLIC3, CNN2, CNN3, COA8, COL5A1, COMMD8, COPA, COPB1, COPB2, COPS4, COPS7A, COPS8, COQ10B, COTL1, COX7A2L, CPA4, CPNE2, CRBN, CREB3L1, CRTAP, CSF3, CST1, CSTPP1, CTBP2, CTNNBIP1, CUL1, CXCL1, CXCL17, CXCL2, CXCL3, CYB5B, CYP27B1, CYP4F11, CYP4V2, CYSTM1, DAP, DCPH1, DCUN1D1, DDAH1, DDHD2, DDX54, DENND6B, DGUOK, DHRS13, DHX40, DIABLO, DLK2, DMTN, DNAJB6, DNAJB9, DNAJC25-GNG10, DNAJC8, DNAL4, DOK4, DPCD, DPH3, DPM1, DRC8, DRC9, DUSP10, DUSP14, DUSP5, DUSP6, DUSP9, DYNLRB1, DYNLT1, DYRK2, E2F5, EEFSEC, EHD1, EHD3, EID1, EIF4EBP1, ELOC, ELP5, ENTPD3, EOGT, EPB41L5, ERO1B, ETV1, EVI5, F8A2, F8A3, FA2H, FABP5, FADS2, FAM107B, FAM153A, FAM167A, FBP1, FBXL3, FBXO17, FBXO21, FBXO25, FBXO27, FBXO3, FBXO36, FBXO7, FBXO8, FDFT1, FDPS, FDX1, FECH, FERMT2, FEZ1, FEZ2, FHDC1, FHL1, FHL3, FKBP1A, FLI1, FLOT1, FLOT2, FNBP1L, FOXP4, FTSJ1, FUOM, FUZ, GABARAP, GABARAPL2, GABPB1, GATAD2A, GCH1, GCKR, GCLC, GCLM, GCSH, GDAP1, GJB4, GLO1, GLRX2, GLUL, GNA12, GNG10, GNG4, GNPNAT1, GPI, GPN1, GPN2, GPR158, GPS2, GRAMD1B, GRHL3, GRK5, GSKIP, GSTM4, GTF2B, GTF3A, H3-3B, HACD2, HADH, HAS2, HDDC2, HDIP1, HEBP1, HECTD3, HEPHL1, HHEX, HIBADH, HID1, HMGCL, HMGCR, HORMAD1, HS3ST3A1, HSF1, HSPB8, IDH2, IFNE, IFT20, IFT22, IFT38, IFT54, IFT88, IGFBP4, IL1R2, IL20RB, IL24, IL2RG, IL31RA, IL32, IL36G, IL6, ILK, IPMK, IQCK, IRAK1BP1, IRAK2, ISCU, ISY1, ITGB2, ITPK1, JDP2, JMJD8, KASH5, KAT8, KCNIP3, KCTD1, KDM1B, KDSR, KIAA0930, KIF9, KLF11, KLHL2, KLHL4, KLHL41, KMT5B, KRT34, KRT81, KRT85, KRTCAP2, LAPTM5, LCK, LCP1, LEMD1, LEPR, LGALS3, LIMS1, LITAF, LONRF3, LOX, LRIF1, LRRC40, LRRC41, LYRM1, LZTFL1, MAGED1, MAGED2, MAL, MALSU1, MAN2A1, MAOA, MAP1LC3B, MAP4K2, MAP7, MAPK15, MAPK3, MCUB, MED8, MEF2D, MELTF, METTL5, MGLL, MLF1, MMAB, MME, MMP10, MOB1A, MOB3A, MOCS2, MPV17, MREG, MRPL21, MRPL48, MRPL49, MRPL50, MSC, MSMO1, MSRB2, MVD, MXD4, MXRA7, MYCBP, MYD88, MYEOV, MYO5A, MZT1, N4BP1, NAA20, NAT10, NAXE, NCF1, NCK2, NDRG2, NDUFAF1, NDUFB5, NECTIN2, NFIX, NFKB1, NID1, NIPAL1, NIPAL4, NIPSNAP2, NLRP3, NME4, NOG, NOL4L, NQO1, NRAS, NRBP1, NT5DC1, NUS1, NXN, NXT2, OAF, OAZ1, ODC1, OGFRL1, OR11A1, ORC4, OSBP2, OSCP1, OTULINL, PACS2, PAFAH1B2, PAIP2, PBDC1, PCBD1, PCCB, PCNX4, PDCD2L, PDCD4, PDE4D, PDE9A, PDHB, PDLIM1, PEG10, PEPD, PFDN1, PGAM1, PGAM4, PGD, PGK1, PGLYRP3, PGM1, PHC2, PHF19, PHGDH, PHYKPL, PI3, PIK3R1, PIM2, PITPNC1, PKD2, PLAAT3, PLAGL1, PLEKHA1, PLPP5, PLRG1, PLS1, PLTP, PM20D2, PNPLA8, PNRC1, POLD2, POLR2E, POPDC3, PPARD, PPIL6, PPP2R5A, PPP2R5C, PRDM1, PRDX3, PRKACB, PRKAR1A, PROSER2, PRRG1, PTHLH, PTP4A1, PTPN9, PTPRR, PTRHD1, PTX3, PUDP, PXDN, R3HDM4, RAB15, RAB25, RAB31, RAB8B, RAC2, RBM38, RBM47, RCAN3, RCBTB1, REXO2, RFLNB, RFX5, RGS2, RGS20, RHOD, RHOF, RIMOC1, RIN3, RIT1, RNF11, RNF141, RNF144B, RNF19B, RNF2, RNLS, ROPN1L, RPIA, RPL3, RPS6KA3, RRM2, RRM2B, RSL24D1, RTF1, RTL8A, RTL8C, RWDD2B, S100A9, SAMTOR, SAV1, SCEL, SDC1, SDC3, SDCBP2, SEC14L1, SEC23A, SECISBP2L, SEH1L, SELENOT, SEMA4A, SEMA4G, SEMA7A, SENP2, SEPTIN6, SEPTIN9, SERP1, SFRP1, SGK1, SH2D2A, SH3BGRL2, SH3GL1, SIAH2, SINHCAF, SIRT1, SKP2, SLAMF9, SLC19A2, SLC25A43, SLC2A9, SLC30A9, SLC35A1, SLC39A10, SLC43A1, SLC5A3, SMAP1, SMARCA1, SMOC1, SNRPD3, SNRPN, SNU13, SNX15, SNX2, SNX6, SNX7, SOCS1, SORBS3, SORCS2, SPA17, SPATA2, SPATS2, SPRR2A, SPRR3, SPRY4, SPTLC3, SRA1, STARD10, STC1, STK17A, STK40, STOM, STRADB, STRAP, STX7, STXBP1, STYX, SUMO1, SURF1, SYNGR1, SYT16, TAF10, TAF13, TBC1D13, TBC1D14, TBCA, TBL1X, TCAIM, TCEAL8, TCP11L2, TCTN2, TEX261, TFB2M, TFPI, THAP1, THSD4, TIMMDC1, TMA7, TMCC3, TMEM167A, TMEM183A, TMEM216, TMEM230, TMEM64, TMEM67, TMPRSS11E, TNFRSF11B, TNFRSF9, TNFSF15, TOM1L1, TOP2B, TPK1, TPRG1L, TPST1, TRAPPC1, TRIB3, TRIOBP, TRMT112, TSC22D1, TSR3, TTC7B, TWF1, TWIST2, TXK, TXNIP, TXNL4A, UBA2, UBE2A, UBE2Q2, UBL3, UBL7, UBQLN2, UCHL3, USP28, VAC14, VAMP7, VGLL1, VPS11, VPS37B, VSIG1, VTA1, VWA5A, WASHC4, WBP2, WDR45, WRNIP1, WSB1, WWC1, WWP1, XBP1, XTBD1, YAF2, YPEL3, YPEL5, YY1, ZBED2, ZC3H12A, ZDHHC20, ZER1, ZFP36L1, ZFP42, ZIC2, ZNF185, ZNF280C, ZNHIT6

Column: LSA-2022-01692_TableS2.xlsx-UP_regulated_proteins-480_elements_included_exclusively_in_up_proteins_UT-SCC12A_siDKC1
Genes (471): AACS, ACACA, ACADVL, ACBD5, ACLY, ACOT9, ACSL3, ACTN4, ACY1, ADAM17, ADD3, ADK, ADPGK, ADSL, AFAP1L2, AKR1B1, AKR1B10, ALDH7A1, ALDH9A1, ALG13, AMPD3, ANAPC7, ANXA13, ANXA2, ANXA3, AP2A1, AP2S1, APEH, APP, ARAP1, AREG, ARFGAP1, ARFGEF3, ARHGAP1, ARHGAP5, ARHGEF2, ARHGEF7, ARMC8, ASPM, ATAD3A, ATL3, ATP2B4, AXL, B2M, BAIAP2, BSG, C11orf68, C19orf33, C1orf116, C6orf132, C8orf82, CAD, CALD1, CAP1, CAPG, CCDC50, CCDC88C, CCDC9B, CD40, CD44, CD59, CDC16, CDC42BPB, CDCP1, CDH3, CDK5RAP1, CEMIP2, CERT1, CHMP7, CHORDC1, CHPF, CLSTN1, CMC2, COL17A1, COL25A1, COL7A1, COPS2, COPS6, CORO1C, COX6B1, CPLANE1, CPNE1, CRYAB, CSE1L, CSRP2, CTH, CTNND1, CTSL, CTTN, CTTNBP2NL, CXCL8, CXorf58, CYCS, DARS1, DBF4B, DBNL, DCTN1, DDX17, DDX46, DFFA, DHPS, DHRS4, DHRS9, DIS3L2, DLD, DNM1L, DVL1, ECPAS, EFCAB11, EGFR, EHBP1, EIF2D, EIF3B, EIF3E, EIF4A1, EIF4G2, EIF5, EIF6, ELP2, ELP3, ENPP7, EPHA2, EPN2, EPS8L2, EREG, ERGIC1, ERO1A, ERP44, EWSR1, EXOSC1, EXOSC8, F11R, FADS3, FAM114A2, FBH1, FBLIM1, FDXR, FERMT1, FHOD1, FKBP9, FLNA, FLNB, FLNC, FOSL1, FST, FTH1, FTL, GAK, GALE, GART, GBF1, GDPD3, GEMIN4, GFER, GFUS, GIT2, GJB3, GLG1, GLYR1, GPS1, GSDME, GTF2H2, GTPBP2, GTPBP6, GYS1, HARS2, HIP1R, HLA-A, HLA-C, HNRNPA3, HNRNPD, HNRNPH3, HSPA5, HSPA9, HYDIN, HYOU1, IARS2, ICAM1, IDE, IGF2BP2, IGFBP7, IL1B, INF2, INHBA, INPP4B, IPO4, IQGAP1, ISG20, ISG20L2, ITGA2, ITGA3, ITGA6, ITGB1, ITGB4, ITPR2, JPT2, JSRP1, JUND, KARS1, KCTD12, KIFAP3, KLC3, KRT8, KYNU, LAMA3, LAMB1, LAMB3, LAMC1, LAMC2, LARP6, LARS1, LCMT1, LDHA, LDLR, LIMA1, LIMD1, LIPH, LLGL1, LONP1, LRPAP1, LRPPRC, LRRFIP1, LRRIQ1, LYPD3, MACROD1, MANSC1, MAP1LC3B2, MAP2K1, MAP7D1, MAPK1, MAPK13, MAPK9, MBTPS2, MEAK7, METTL2B, MICAL2, MINK1, MIPEP, MIPOL1, MISO1, MNAT1, MRPL13, MRPS28, MSN, MTA3, MTAP, MTX1, MUC4, MVP, MYH9, MYL6, MYO1C, MYOF, NAA35, NCAPD3, NCEH1, NDRG1, NECAP2, NEK9, NIBAN2, NIT1, NIT2, NRG1, NSUN2, NT5C3B, NT5E, NUP35, NXF1, OBSCN, OCEL1, OCIAD2, OGDH, OGT, OLA1, OPTN, OR1M1, OSMR, OTUB2, OTUD4, OXSR1, PC, PCYT1A, PDCD6IP, PDLIM4, PDLIM7, PEX19, PGLS, PGM3, PHF23, PHLDB2, PIN4, PITRM1, PLCB3, PLXNB2, PMM2, PMPCB, PNKP, PNPT1, POLD4, POP7, PPFIA1, PPM1F, PPP1R13L, PPP4R1, PPP6R3, PRDX6, PRKAA1, PRKAB1, PRKDC, PRKRA, PRMT1, PROCA1, PRUNE2, PSMC2, PSMC3, PSMC5, PSMC6, PSMD13, PSME4, PTBP3, PTGS2, PTPN12, PTPRE, PUM1, PWP1, PXN, PYGB, PYGL, QRSL1, QTRT1, RAB32, RAB34, RABGAP1, RAI14, RETREG3, RETSAT, RHOB, RILPL1, RIMBP3C, RNF149, RPL10, RPL36AL, RPL7L1, RPL9, RPP30, RPS27L, RRP1, RRP12, RRP15, RTKN, RTTN, SCFD1, SCNN1G, SCRIB, SCYL1, SDAD1, SDCBP, SEC14L2, SEC62, SELENOS, SENP1, SERPINB5, SERPINH1, SFN, SFPQ, SFT2D2, SFXN1, SH3KBP1, SHFL, SHKBP1, SIN3B, SKIC3, SLC12A7, SLC25A10, SLC25A3, SLC25A32, SLC27A4, SLC29A2, SLC38A2, SLC4A2, SLC4A7, SLC75A1, SLFN5, SLK, SLPI, SMCHD1, SNAP23, SND1, SNX1, SNX12, SNX18, SORD, SOWAHC, SPATS2L, SQOR, SQSTM1, SRP72, SRPK1, SRRT, STAT2, STAU2, STK10, STUB1, STX12, STX18, TAOK1, TAP1, TCEA1, TCIRG1, TES, TGM2, TIMP2, TINAGL1, TJP1, TMEM126A, TMEM154, TMEM40, TMEM80, TMX2, TNFRSF10A, TNNC1, TOR1AIP2, TPM1, TRIM5, TRIM64, TRIP10, TRMT1, TSG101, TSR1, TSSK3, TTC19, TTF2, TUBB2A, TUBB6, TUBGCP5, TUFM, TUT7, TXNRD1, TYMP, UBA5, UBA6, UBAP2, UBE2Q1, UBN1, UGDH, UNC45B, UPP1, UQCC6, UQCRC2, URB2, VARS1, VASP, VCP, VPS45, VPS50, VSNL1, WASHC2A, WASHC5, WFDC2, WNK1, WNT1, XAB2, XDH, XRN2, ZBTB25, ZC3H7A, ZDHHC2, ZFC3H1, ZNF136, ZNF783, ZNRF2

Column: LSA-2022-01692_TableS2.xlsx-UP_transcripts_proteins-82_common_elements_in_up_transcripts_and_proteins_UT-SCC12A_siDKC1
Genes (82): ACAT1, ACSS2, ADSS2, AK4, ALDH2, ANXA1, ANXA4, ANXA5, ARL1, BCAT2, BCL2L1, BICD2, CALB2, CAP2, CARS1, CASP4, CDKN1A, CXADR, DBN1, DPYSL3, EIF2B2, F3, FRMD6, GCC2, GFM1, GFPT1, GMFB, GSTO1, HADHB, HBEGF, HMGA1, HMGA2, HMGCS1, IDI1, IL1A, IL1RN, LYPLA1, MARCKSL1, MCCC2, ME1, MGAT1, MLEC, MOSPD2, NAGK, NAMPT, NAPRT, NEK7, NUP210, OSBPL9, OSTF1, PFKFB2, PLAU, PLEK2, PLS3, PPIF, PPP1R12A, PPP1R2, PSAT1, PSMG1, PTER, RALA, RBBP9, RECQL, RNASE7, S100A11, SACK1A, SEC31A, SEC61B, SERPINB1, SERPINB2, SHMT2, SMYD2, TALDO1, TGFA, TNIP1, U2AF1, UAP1, UBLCP1, UFM1, UFSP2, YBX3, ZFAND1

Column: LSA-2022-01692.nxml--SNORA10
Caption: performed following the standard techniques. The list of antibodies used can be found in **Table 3**  List of antibodiesDKC1HMGCS1SREBP2CD44ACSS2LDLRIGF1REZH2S2PTWISTRING1BVIMENTINLAMIN B1ACTINHRP-conjugated rabbit antibodyHRP-conjugated mouse antibody
Genes (25): ACAT1, ACSS2, ADSS2, AK4, ALDH2, BCAT2, CD44, DKC1, GAPDH, HADHB, HMGCR, HMGCS1, IDI1, LDLR, MCCC2, NAPRT, PSAT1, SHMT2, SNAI1, SNAI2, TBP, TWIST1, YAP1, ZEB1, ZEB2

Column: LSA-2022-01692.nxml--Antibody
Genes (11): ACSS2, CD44, DKC1, EZH2, HMGCS1, IGF1R, LDLR, MBTPS2, RNF2, SREBF2, TWIST1
